Source: Rummagene, which extracts columns of genes from supplementary tables. Genes are given as human symbols even where the study used another organism, and not in the table's order.

Genes (18): RPS29 RPS20 RPS18 PSMD1 RPS27 RPS25 RPS24 RPS26 RPS23 RPS19 RPS28 RPS15 RPS21 RPS5 FAU RPS16 RPS13 RPS17
Column: NYAS-1510-36-s001.docx-0-
Caption: Appendix S1. Full search strategies  Click here for additional data file

Paper: PMC9304138
